Paper: PMC4247380 (part 2 of 2)
Source: Rummagene, which extracts columns of genes from supplementary tables. Genes are given as human symbols even where the study used another organism, and not in the table's order.

Column: mmc30.xls-PNS-nameB
Caption: Supplementary table 22
Genes (91): ABAT, AKAP12, ARC, ASIC3, ATF2, ATF3, AVP, BDNF, CALCA, CCR2, CD40LG, CD59, CHAT, CNR1, CREB1, CRH, CX3CR1, CXCL8, CYP2E1, DLG2, EDNRB, EFNB2, EPHB1, FEZ1, FMR1, FN1, FOS, GABRG1, GAL, GAP43, GH1, GNRH1, GRIA1, GRIN1, GRIN2A, GRIP1, GRM5, HINT1, HMOX1, HSD3B2, ICAM1, IGF1, IL1B, IL6, JAK2, KCND2, LAMA1, MAPK14, MPZ, NDEL1, NFKB1, NGF, NGFR, NOS2, NPY, NRGN, NTRK1, NTRK2, NTRK3, OPRL1, OPRM1, OXT, P2RX3, PENK, PGC, PIK3CB, PLA2G4A, POMC, POU4F1, PPP1R1B, PRKCE, PRL, PTAFR, PTGS1, REST, RUNX1, RUNX3, SCN10A, SCN11A, SCN9A, SLC12A5, SORBS1, SORT1, SST, TAC1, TH, TNF, TNFRSF1A, TRH, TRPV1, VIP

Column: mmc30.xls-Immune_System-nameA
Caption: Supplementary table 22
Genes (63): BCR, BDKRB2, CALCA, CCR1, CCR3, CCR5, CCR6, CD2, CD28, CD4, CD40, CD40LG, CD80, CD86, CRH, CSF2, CSF3, CSNK2A2, CXCL8, CXCR3, CXCR4, DPP4, EDN1, FPR1, GAST, GH1, GHRH, HERPUD1, HLA-A, HMGB1, ICAM1, IFNA13, IFNG, IL10, IL11, IL12A, IL18, IL1B, IL4, IL6, IL7, IRF6, ITGA1, JUN, MIF, MMP2, NFKB1, NGF, NTRK1, PDCD1, PKLR, PNOC, POMC, PROK2, PTH, ROS1, SP1, SPI1, TAP1, TNF, TNFRSF11A, TPSD1, TRH

Column: mmc30.xls-Immune_System-nameB
Caption: Supplementary table 22
Genes (59): CCL2, CCL20, CCL3L3, CCL5, CD36, CD40, CD40LG, CD58, CD80, CD86, CRP, CTLA4, CXCL10, CXCL8, CXCR1, CXCR2, ELANE, F2RL1, GH1, GHR, HLA-B, IFNA13, IGF1, IL10, IL12A, IL1A, IL1B, IL2, IL4, IL6, ITGAL, ITGAM, MIF, MMP12, MMP9, MRAP, NFKB1, NGF, NTRK1, OPRM1, OSM, PDCD1LG2, POMC, PRL, PROKR1, PTGS2, RELA, SELL, SST, STAT1, STAT3, TACR1, TLR2, TLR4, TNF, TNFSF11, TRPV1, VCAM1, YY1

Column: mmc9.xls-Pain_PPIs-nameA
Caption: Supplementary table 1
Genes (353): ABAT, ABCC2, ACE, ADARB1, ADCYAP1, ADM, ADORA1, ADRA2C, AGER, AGRP, AGT, AGTR2, AKT1, ALB, ALOX5, ANG, ANK3, APC, APP, AQP1, AQP4, ARRB2, ASIP, ATP1A2, ATRN, AVP, BACE1, BCR, BDKRB1, BDKRB2, BDNF, BMAL1, BMP7, BRAF, BSG, CALCA, CALM1, CALM2, CAMK2A, CAMK4, CAP1, CASP1, CBS, CCK, CCL13, CCL2, CCR1, CCR3, CCR5, CCR6, CCR9, CD14, CD2, CD28, CD4, CD40, CD40LG, CD44, CD74, CD80, CD86, CFTR, CHRNA9, CLU, CMKLR2, CNR1, CNTN1, CNTNAP1, COL4A2, COMT, CPOX, CREB1, CRH, CRHR1, CRP, CSF2, CSF3, CSNK2A2, CSNK2B, CX3CL1, CX3CR1, CXCL12, CXCL2, CXCL8, CXCR2, CXCR3, CXCR4, CXCR5, CYP2B6, CYP3A4, CYSLTR2, DEAF1, DLG1, DLG2, DLG4, DNM2, DPEP1, DPP4, DRD1, DRD2, EDN1, EDNRA, EFNB1, EFNB2, EGF, EGFR, EGR1, ENPEP, EPHB1, EPO, F11R, F2R, F2RL1, FAAH, FGF8, FGFR1, FN1, FOS, FPR1, GABRB3, GABRG1, GAL, GALR1, GAST, GCH1, GDNF, GH1, GHRH, GHRL, GHSR, GJA1, GLP1R, GLS, GNRH1, GPR65, GPRASP1, GRIA2, GRIN1, GRIN2B, GRK2, GRK6, GRM5, GRP, HERPUD1, HGF, HINT1, HK1, HLA-A, HLA-B, HMGB1, HNRNPD, HSF1, HTR1A, HTR1D, HTR3A, ICAM1, IFNA13, IFNB1, IFNG, IGF1, IL10, IL11, IL12A, IL13, IL17A, IL18, IL1A, IL1B, IL1R1, IL1RN, IL2, IL23A, IL3, IL33R, IL4, IL6, IL6R, IL7, INS, IRF6, ITGA1, JAK2, JUN, KCNIP3, KCNK2, KDR, KNG1, LEP, LGALS1, LIF, LPL, LPP, LRP8, LTC4S, MAOB, MAP2K1, MAP3K15, MAPK1, MAPK14, MAPK3, MAPK8, MC1R, MECP2, MEFV, MIF, MITF, MME, MMP14, MMP2, MMP7, MMP9, MT1E, MYD88, NEUROD1, NFE2L2, NFKB1, NGF, NGFR, NLRP1, NNAT, NOS1, NOS2, NOX1, NPB, NPFF, NPPA, NPVF, NPW, NPY, NR1I2, NR4A2, NRG1, NRGN, NSA2, NSF, NT5E, NTF3, NTRK1, NTS, NTSR1, OCA2, OCLN, OPRD1, OPRK1, OPRL1, OPRM1, OR2S2, OXT, OXTR, P2RX1, P2RX3, P2RX4, P2RX7, P2RY2, PARP1, PAX3, PCSK2, PDCD1, PDGFB, PDYN, PDZD2, PEBP1, PENK, PICK1, PIK3CB, PIK3CD, PKD1, PKD2, PKLR, PKP2, PLCB1, PLD2, PNOC, POMC, POU4F1, PPP1R9B, PRF1, PRKACA, PRKCA, PRKCE, PRKCG, PRL, PROK1, PROK2, PROKR1, PRSS1, PRSS12, PSEN1, PTEN, PTGDS, PTGER1, PTGER2, PTGIR, PTGS1, PTGS2, PTH, PTPRQ, RAB5A, RACK1, REL, REST, RET, RHOB, ROCK2, ROS1, RUNX1, RUNX3, S100A10, S100A8, SLC6A3, SLC6A4, SP1, SP3, SPI1, SPTLC2, SRC, SST, SSTR1, STAT1, STAT6, SYT17, TAC1, TACR1, TACR3, TAP1, TF, TGFB1, TLR3, TLR4, TMPO, TNF, TNFRSF11A, TNFRSF1A, TNFSF11, TP53, TPSD1, TRAF3IP2, TRH, TRPC3, TRPV1, TRPV2, TXN, UGT1A3, UMOD, USF1, VAMP1, VEGFA, VIM, VIP, VSIG2, VWF, ZBP1, ZIC2

Column: mmc9.xls-Pain_PPIs-nameB
Caption: Supplementary table 1
Genes (389): A2M, ABAT, ABCB1, ABCC4, ADAMTS4, ADCY2, ADORA1, AGTR1, AKAP12, AKT1, ALB, ARC, ARRB2, ASIC3, ASIP, ATF2, ATF3, ATXN2, AVP, B3GAT1, BACE1, BAD, BDKRB1, BDNF, CA2, CACNA1A, CALCA, CALCRL, CAMK2A, CASP3, CCK, CCKBR, CCL13, CCL2, CCL20, CCL25, CCL3L3, CCL4, CCL5, CCR2, CD36, CD40, CD40LG, CD58, CD59, CD80, CD86, CGA, CHAT, CHKB, CNR1, COL1A1, COQ10A, CREB1, CRH, CRP, CRYGS, CSPG5, CTBS, CTLA4, CTSB, CX3CL1, CX3CR1, CXCL10, CXCL12, CXCL13, CXCL2, CXCL3, CXCL5, CXCL8, CXCL9, CXCR1, CXCR2, CXCR4, CYP2E1, CYP3A5, CYSLTR2, DLG2, DLG3, DLG4, DNM2, DPP4, DRD1, DRD2, DSP, ECM1, EDN3, EDNRB, EFNB1, EFNB2, EGF, EGFR, EGR1, EIF2AK3, ELANE, ENG, EPHB1, F2RL1, FASLG, FCGR3B, FEZ1, FLNA, FMR1, FN1, FOS, FOSL1, FSIP1, GABRG1, GAL, GAP43, GAST, GATA3, GCG, GDF15, GDNF, GEM, GFAP, GH1, GHR, GHSR, GJA1, GNAZ, GNRH1, GNRHR, GPM6A, GPRASP1, GPT, GRIA1, GRIA2, GRIA3, GRIN1, GRIN2A, GRIN2B, GRIN3A, GRIP1, GRK2, GRM3, GRM5, GRM7, GSK3B, GTPBP4, HGF, HHIP, HINT1, HLA-B, HMGB1, HMOX1, HSD3B2, HTR1A, ICAM1, IFNA13, IFNG, IGF1, IGFBP3, IL10, IL12A, IL16, IL17A, IL1A, IL1B, IL1R1, IL1RN, IL2, IL33, IL4, IL6, IL6R, IL6ST, INS, IQCJ, IRF1, ISYNA1, ITGAL, ITGAM, ITGB2, JAK2, JPH2, JUN, KCND2, KCNIP3, KCNJ3, KDR, KIR3DL1, KNG1, KRT16, LAMA1, LEP, LPL, LY96, MAP2K1, MAPK1, MAPK14, MAPK3, MAPK8, MC1R, MC3R, MC4R, MIF, MME, MMP1, MMP12, MMP13, MMP2, MMP3, MMP9, MPZ, MRAP, MRGPRX1, MTHFR, NCOR2, NDEL1, NF1, NFKB1, NFKBIA, NGF, NGFR, NISCH, NKX2-5, NLRP3, NME8, NOS1, NOS2, NOS3, NPAS2, NPBWR1, NPFFR2, NPPA, NPR1, NPY, NPY1R, NQO1, NRGN, NSF, NTRK1, NTRK2, NTRK3, OASL, ODC1, OPRD1, OPRK1, OPRL1, OPRM1, OSM, OXT, P2RX1, P2RX3, P2RX4, P2RX7, PARP1, PDCD1LG2, PDGFRB, PDIA3, PDYN, PENK, PER2, PGC, PICK1, PIK3CB, PIK3CD, PIK3R1, PLA2G4A, PLAT, PLCG1, PLD2, PLPP1, PNOC, POMC, POU4F1, PPARA, PPARD, PPIA, PPP1R1B, PPP1R9B, PRKACA, PRKCA, PRKCE, PRKCG, PRL, PROK2, PROKR1, PRSS1, PSD, PSENEN, PSTPIP1, PTAFR, PTGDR2, PTGDS, PTGER1, PTGER2, PTGES, PTGFR, PTGS1, PTGS2, PTPRG, PTPRM, PYY, QRFPR, RACK1, RAMP1, RAPGEF3, RELA, REST, RET, RGS17, RGS9, RHOA, RUNX1, RUNX3, S100A1, S100A4, S100A9, SCN10A, SCN11A, SCN2A, SCN2B, SCN3A, SCN4A, SCN5A, SCN8A, SCN9A, SELENOP, SELL, SERPINE1, SH2B3, SIGMAR1, SLC10A2, SLC12A2, SLC12A5, SLC1A3, SLC6A3, SLC6A4, SLC6A7, SLC8A3, SORBS1, SORT1, SP1, SP3, SPI1, SPINK1, SPP1, SPR, SPTLC1, SRC, SRGN, SRP72, SST, STAT1, STAT3, STAT4, STAT6, STEAP4, SYT9, TAC1, TAC3, TAC4, TACR1, TGFBR2, TH, TIMP1, TIMP2, TJP1, TLR2, TLR4, TNF, TNFRSF10D, TNFRSF11A, TNFRSF1A, TNFRSF1B, TNFSF11, TP53INP2, TRH, TRPA1, TRPV1, TRPV3, TRPV4, TYR, TYRP1, UCN, UGT2B28, UGT2B7, USF1, USF2, VCAM1, VEGFA, VGF, VIP, VTA1, VTN, YY1

Column: mmc15.xls-Sheet1-ProteinA
Caption: Supplementary table 7
Genes (39): ATF3, BCL2A1, C1QA, C1QC, C3, CCL15, CD37, CD74, CDKN1A, CFH, CSF1R, CSF3R, CYBB, FCGR2B, FCGR3A, FLI1, FOS, GADD45G, GCH1, GZMB, HCK, HK2, HLA-DMA, HLA-DMB, HLA-DRA, IRF8, ITGAL, ITGB2, LCP1, LCP2, LY86, LYN, MX1, PTPN6, RHOQ, SERPINB2, TENT5A, TLR2, VIP

Column: mmc15.xls-Sheet1-ProteinB
Caption: Supplementary table 7
Genes (39): AIF1, ARHGAP15, C1QA, C1QB, C3, CASP3, CD37, CD68, CD74, CDKN1A, CLEC4A, CLEC7A, CSF3R, DAPP1, DOCK8, FCER1G, FCGR1A, FCGR2B, FOS, GADD45A, HLA-DMA, HLA-DQA1, HLA-DRA, HLA-DRB5, HPD, IRF8, ITGAL, ITGB2, JUN, LCP2, LYN, MEOX2, PDLIM1, PLAU, PTPRC, RAC2, SPINT1, TLR1, TRPC6

Column: mmc21.xls-general_pain_enrichment_new_txt-Name
Caption: Supplementary table 13
Genes (571): A2M, ABAT, ABCB1, ABCC2, ABCC4, ACE, ADAMTS4, ADARB1, ADCY2, ADCYAP1, ADM, ADORA1, ADRA2C, AGER, AGRP, AGT, AGTR1, AGTR2, AKAP12, AKT1, ALB, ALOX5, ANG, ANK3, APC, APP, AQP1, AQP4, ARC, ARRB2, ASIC3, ASIP, ATF2, ATF3, ATP1A2, ATRN, ATXN2, AVP, B3GAT1, BACE1, BAD, BCR, BDKRB1, BDKRB2, BDNF, BMAL1, BMP7, BRAF, BSG, CA2, CACNA1A, CALCA, CALCRL, CALM2, CAMK2A, CAMK4, CAP1, CASP1, CASP3, CBS, CCK, CCKBR, CCL13, CCL2, CCL20, CCL25, CCL3L3, CCL4, CCL5, CCR1, CCR2, CCR3, CCR5, CCR6, CCR9, CD14, CD2, CD28, CD36, CD4, CD40, CD40LG, CD44, CD58, CD59, CD74, CD80, CD86, CFTR, CGA, CHAT, CHKB, CHRNA9, CMKLR2, CNR1, CNTN1, CNTNAP1, COL1A1, COL4A2, COMT, COQ10A, CPOX, CREB1, CRH, CRHR1, CRP, CRYGS, CSF2, CSF3, CSNK2A2, CSNK2B, CSPG5, CTBS, CTLA4, CTSB, CX3CL1, CX3CR1, CXCL10, CXCL12, CXCL13, CXCL2, CXCL3, CXCL5, CXCL8, CXCL9, CXCR1, CXCR2, CXCR3, CXCR4, CXCR5, CYP2B6, CYP2E1, CYP3A4, CYP3A5, CYSLTR2, DEAF1, DLG1, DLG2, DLG3, DLG4, DNM2, DPEP1, DPP4, DRD1, DRD2, DSP, ECM1, EDN1, EDN3, EDNRA, EDNRB, EFNB1, EFNB2, EGF, EGFR, EGR1, EIF2AK3, ELANE, ENG, ENPEP, EPHB1, EPO, F11R, F2R, F2RL1, FAAH, FASLG, FCGR3B, FEZ1, FGF8, FGFR1, FLNA, FMR1, FN1, FOS, FOSL1, FPR1, FSIP1, GABRB3, GABRG1, GAL, GALR1, GAP43, GAST, GATA3, GCG, GCH1, GDF15, GDNF, GEM, GFAP, GH1, GHR, GHRH, GHRL, GHSR, GJA1, GLP1R, GLS, GNAZ, GNRH1, GNRHR, GPM6A, GPR65, GPRASP1, GPT, GRIA1, GRIA2, GRIA3, GRIN1, GRIN2A, GRIN2B, GRIN3A, GRIP1, GRK2, GRK6, GRM3, GRM5, GRM7, GRP, GSK3B, GTPBP4, HERPUD1, HGF, HHIP, HINT1, HK1, HLA-A, HLA-B, HMGB1, HMOX1, HNRNPD, HSD3B2, HSF1, HTR1A, HTR1D, HTR3A, ICAM1, IFNA13, IFNB1, IFNG, IGF1, IGFBP3, IL10, IL11, IL12A, IL13, IL16, IL17A, IL18, IL1A, IL1B, IL1R1, IL1RN, IL2, IL23A, IL3, IL33, IL33R, IL4, IL6, IL6R, IL6ST, IL7, INS, IQCJ, IRF1, IRF6, ISYNA1, ITGA1, ITGAL, ITGAM, ITGB2, JAK2, JPH2, JUN, KCND2, KCNIP3, KCNJ3, KCNK2, KDR, KIR3DL1, KNG1, KRT16, LAMA1, LEP, LGALS1, LIF, LPL, LPP, LRP8, LTC4S, LY96, MAOB, MAP2K1, MAP3K15, MAPK1, MAPK14, MAPK3, MAPK8, MC1R, MC3R, MC4R, MECP2, MEFV, MIF, MITF, MME, MMP1, MMP12, MMP13, MMP14, MMP2, MMP3, MMP7, MMP9, MPZ, MRAP, MRGPRX1, MT1E, MTHFR, MYD88, NCOR2, NDEL1, NEUROD1, NF1, NFE2L2, NFKB1, NFKBIA, NGF, NGFR, NISCH, NKX2-5, NLRP1, NLRP3, NME8, NNAT, NOS1, NOS2, NOS3, NOX1, NPAS2, NPB, NPBWR1, NPFF, NPFFR2, NPPA, NPR1, NPVF, NPW, NPY, NPY1R, NQO1, NR1I2, NR4A2, NRGN, NSA2, NSF, NT5E, NTF3, NTRK1, NTRK2, NTRK3, NTS, NTSR1, OASL, OCA2, OCLN, ODC1, OPRD1, OPRK1, OPRL1, OPRM1, OR2S2, OSM, OXT, OXTR, P2RX1, P2RX3, P2RX4, P2RX7, P2RY2, PARP1, PAX3, PCSK2, PDCD1, PDCD1LG2, PDGFB, PDGFRB, PDIA3, PDYN, PDZD2, PEBP1, PENK, PER2, PGC, PICK1, PIK3CB, PIK3CD, PIK3R1, PKD1, PKD2, PKLR, PKP2, PLA2G4A, PLAT, PLCB1, PLCG1, PLD2, PLPP1, PNOC, POMC, POU4F1, PPARA, PPARD, PPIA, PPP1R1B, PPP1R9B, PRF1, PRKACA, PRKCA, PRKCE, PRKCG, PRL, PROK1, PROK2, PROKR1, PRSS1, PRSS12, PSD, PSEN1, PSENEN, PSTPIP1, PTAFR, PTEN, PTGDR2, PTGDS, PTGER1, PTGER2, PTGES, PTGFR, PTGIR, PTGS1, PTGS2, PTH, PTPRG, PTPRM, PTPRQ, PYY, QRFPR, RAB5A, RACK1, RAMP1, RAPGEF3, REL, RELA, REST, RET, RGS17, RGS9, RHOA, RHOB, ROCK2, ROS1, RUNX1, RUNX3, S100A1, S100A10, S100A4, S100A8, S100A9, SCN10A, SCN11A, SCN2A, SCN2B, SCN3A, SCN4A, SCN5A, SCN8A, SCN9A, SELENOP, SELL, SERPINE1, SH2B3, SIGMAR1, SLC10A2, SLC12A2, SLC12A5, SLC1A3, SLC6A3, SLC6A4, SLC6A7, SLC8A3, SORBS1, SORT1, SP1, SP3, SPI1, SPINK1, SPP1, SPR, SPTLC1, SPTLC2, SRC, SRGN, SRP72, SST, SSTR1, STAT1, STAT3, STAT4, STAT6, STEAP4, SYT17, SYT9, TAC1, TAC3, TAC4, TACR1, TACR3, TAP1, TF, TGFB1, TGFBR2, TH, TIMP1, TIMP2, TJP1, TLR2, TLR3, TLR4, TMPO, TNF, TNFRSF10D, TNFRSF11A, TNFRSF1A, TNFRSF1B, TNFSF11, TP53, TP53INP2, TPSD1, TRAF3IP2, TRH, TRPA1, TRPC3, TRPV1, TRPV2, TRPV3, TRPV4, TXN, TYR, TYRP1, UCN, UGT1A3, UGT2B7, UMOD, USF1, USF2, VAMP1, VCAM1, VEGFA, VGF, VIM, VIP, VSIG2, VTA1, VTN, VWF, YY1, ZBP1, ZIC2

Column: mmc16.xls-gene_expression_ints_first_orde-ProteinA
Caption: Supplementary table 8
Genes (769): A1BG, A2M, ABCA1, ABCC1, ABI1, ABL1, ACACA, ACSL3, ACTA1, ACTB, ACTG1, ACTN1, ACTN4, ACTR2, ACVR1, ADAM15, ADAM22, ADAMTS4, ADCYAP1, ADRA1A, AGK, AGTPBP1, AHCY, AHSA1, AICDA, AKT1, AKT2, ALAS1, ANKRD1, ANXA11, APLP1, APOA1, APOBEC1, APP, AR, ARHGAP15, ARHGDIA, ARHGDIB, ARIH2, ARRB1, ASCC2, ASGR1, ATF1, ATF2, ATF3, ATF4, ATF7, ATN1, ATP1B1, ATP5F1C, ATP6V1B1, ATP6V1D, ATXN1, ATXN3, BAD, BAG6, BANK1, BATF, BATF3, BAX, BCAP31, BCAR1, BCCIP, BCL2A1, BCL3, BCL6, BCR, BECN1, BID, BLM, BLNK, BMF, BRCA1, BTK, BTRC, C1QA, C1QB, C1QC, C1R, C3, CA2, CACNA1A, CACNG2, CACYBP, CALM2, CAMP, CANX, CAP2, CASP1, CASP10, CASP3, CASP7, CASP8, CASP9, CAV1, CBL, CCDC47, CCL13, CCL15, CCNB1, CCND1, CCND3, CCR3, CD14, CD1D, CD2, CD247, CD28, CD2AP, CD36, CD37, CD4, CD44, CD63, CD74, CD79A, CD79B, CD82, CD9, CD93, CDC27, CDC37, CDC42, CDH2, CDK1, CDK11B, CDK2, CDK4, CDKN1A, CDKN1B, CEBPA, CEBPB, CEBPD, CEBPE, CEBPG, CELA1, CENPB, CEP126, CFH, CFL1, CHD3, CHGB, CHST15, CIITA, CIT, CLDN1, CLEC3B, CLEC7A, CLPTM1L, COPA, COPB1, COPB2, COPS2, COPS3, COPS4, COPS5, COPS6, CORO1A, CR1, CREB1, CREB3, CREB5, CREBBP, CRELD2, CRK, CRKL, CRP, CRYBA2, CSF1R, CSF2, CSF2RB, CSF3R, CSK, CSNK2A1, CSNK2A2, CSNK2B, CTLA4, CTNNB1, CTRB1, CTSB, CTSG, CTSL, CTSS, CUL1, CUL3, CUL4A, CXCL8, CXCR3, CXCR4, CYBB, DAPP1, DCTN1, DDAH2, DDB1, DDIT3, DDOST, DERL1, DERL2, DFFA, DHFR, DLG2, DLG3, DLG4, DOK1, DOK2, DPP4, DYNC1H1, DYNLL1, DYSF, ECHS1, EDF1, EEF1A1, EEF1D, EEF1G, EGFR, EGR1, EIF3A, EIF3G, EIF3I, EIF5A, EIF6, ELANE, ELAVL1, ELF1, ELK1, ELK3, ENO1, EP300, EPHA2, EPOR, ERBB2, ERBB3, ERG, ESR1, ETS1, ETS2, ETV6, EVL, EWSR1, EZR, F10, F5, FAP, FAS, FASLG, FBN1, FBN3, FBXO6, FCAR, FCER1G, FCGR1A, FCGR2A, FCGR2B, FCGR3A, FES, FGF2, FGFR1, FHL1, FHL2, FLI1, FLNC, FLOT1, FLT3, FMNL1, FN1, FNTA, FOS, FOSL2, FURIN, FYN, GAB1, GAB2, GADD45A, GADD45B, GADD45G, GAPDH, GATA1, GATA4, GCH1, GDF9, GGA3, GHR, GIT2, GJA1, GLRX3, GMNN, GNB1, GNB2, GNL2, GOPC, GP6, GRAP2, GRB2, GRIA3, GRN, GSK3B, GSN, GTF2E2, GTF2F1, GTF2F2, GZMB, GZMM, H2BC13, H4C15, HAGH, HCK, HCLS1, HDAC1, HDAC3, HDAC4, HDAC5, HDAC6, HDAC7, HERC1, HGF, HIVEP1, HK2, HLA-DMB, HLA-DQB1, HLA-DRA, HLA-DRB1, HM13, HMGB1, HNF1A, HNRNPD, HNRNPK, HOXA10, HOXA9, HP, HPD, HRG, HSP90AA1, HSP90AB1, HSP90B1, HSPA1A, HSPA4, HSPA8, HSPB1, HSPD1, IFNAR1, IFNG, IFNGR2, IFRD1, IGF2R, IGSF21, IKBKB, IKBKE, IKBKG, IL1B, IL2, IL2RB, IL4R, IL6ST, IL7R, IMMT, INPP5D, INPPL1, INSR, IPO5, IQCB1, IQGAP1, IRAK1, IRF1, IRF2, IRF3, IRF8, IRS1, ISG15, ITCH, ITGA4, ITGAL, ITGAM, ITGB1, ITGB2, ITPR1, JAK1, JAK2, JAK3, JUN, JUNB, JUND, KDM5B, KHDRBS1, KIF22, KIT, KLK3, KNG1, KPNA2, KPNA6, KPNB1, KRT18, KY, LAMP1, LAP3, LAPTM5, LAT, LCK, LCP1, LCP2, LMNA, LMNB1, LNX1, LRIF1, LRP1, LRRC59, LSM1, LY86, LYN, MACF1, MAF, MAFB, MAP2K4, MAP3K1, MAP3K3, MAP3K4, MAP4K1, MAPK1, MAPK10, MAPK14, MAPK3, MAPK7, MAPK8, MAPK8IP3, MAPK9, MAVS, MBOAT7, MCL1, MDFI, MDK, MDM2, MDM4, MED31, MEF2C, MEOX2, MEP1A, MET, MLH1, MME, MMP1, MMP13, MMP14, MMP2, MMP3, MMP9, MPDZ, MS4A1, MS4A2, MUC1, MX1, MYBPC1, MYC, MYD88, MYO5A, MYOC, MYOD1, MYOG, NACA, NCF2, NCK1, NCOA1, NCOA2, NCOA3, NCOA6, NCOR2, NEDD4, NEDD4L, NEFM, NELFB, NFATC2, NFE2L2, NFIL3, NFKB1, NFKB2, NFYA, NOS1, NOS2, NOTCH1, NPC1, NPM1, NR1H2, NR3C1, NRBP1, NSA2, NSF, NTRK1, NTRK3, NUCB2, NUCLEOLIN, OPTN, OTUB1, PAG1, PAK1, PAK2, PAN2, PARP1, PATJ, PCBP1, PCLAF, PCNA, PDGFRB, PDHB, PDLIM1, PDPK1, PECAM1, PIAS1, PIAS2, PIK3CG, PIK3R1, PIK3R2, PILRB, PIM1, PIP5K1B, PKM, PLAT, PLAU, PLAUR, PLCG1, PLCG2, PLEK, PLEKHO1, PLG, PML, PMPCB, POT1, PPA1, PPARA, PPID, PPP1CA, PPP1CC, PPP3CA, PRAM1, PRKACA, PRKAR1A, PRKAR2A, PRKCA, PRKCB, PRKCD, PRKCE, PRKCG, PRKCI, PRKCQ, PRKCSH, PRKDC, PRKN, PRNP, PRPF8, PRTN3, PSAT1, PSMA3, PSMC4, PSMC5, PSMD13, PSME3, PTGES3, PTK2, PTK2B, PTN, PTPN11, PTPN6, PTPRC, PTX3, PXN, PYCARD, PYGL, RABAC1, RABEP1, RAC1, RAC2, RACK1, RAD21, RAI1, RAN, RANBP1, RANBP9, RAP2A, RAPGEF1, RARA, RASA1, RASA3, RASD1, RB1, RBM48, RELA, REPS1, RET, RGS2, RHOC, RHOQ, RIDA, RIF1, RNF14, RPL10, RPS2, RPS6KA2, RRP12, RTKN, RUNX1, RUNX2, RXRA, SDC1, SDC2, SEL1L, SERPINA1, SERPINA3, SERPINA5, SERPINB6, SERPINE1, SET, SF3A3, SGCD, SGTA, SH3GL1, SH3GL2, SH3GLB1, SH3KBP1, SHC1, SIRT1, SIRT7, SKAP1, SKAP2, SKP1, SLA, SLC25A6, SLC4A1, SLC9A1, SLPI, SMAD2, SMAD3, SMAD4, SMAD9, SMARCA4, SMARCD1, SMURF1, SMURF2, SNCA, SOCS1, SOCS3, SOD2, SOS1, SP1, SPI1, SPINT1, SPP1, SPTBN1, SQSTM1, SRA1, SRC, SRF, SRP54, SRPK2, SSR1, STAT1, STAT3, STAT6, STING1, STK24, STT3A, STT3B, STX12, STX4, STXBP2, SUMO1, SUMO2, SUMO3, SUMO4, SURF4, SVIL, SYK, SYNCRIP, SYT4, TAB1, TAF1, TAGLN, TBP, TCF3, TCF4, TCL1A, TDG, TEAD1, TEC, TEK, TENT5A, TERF1, TGFBR1, TGM2, THBS1, TIMP1, TJP1, TLE1, TLR10, TLR2, TLR9, TMEM176A, TNFRSF1A, TNIK, TNK2, TOP1, TOP2A, TP53, TPM2, TRAF2, TRAF6, TRAT1, TRIM28, TRIM63, TRIP10, TRIP13, TRIP6, TRMT2A, TRPC1, TRPC3, TRPC4, TRPC5, TRPC6, TRPV4, TSC22D3, TSG101, TUBA1A, TUBB2A, TUBB2B, TUBB6, TXN, TXNDC11, TYK2, U2AF2, UBA1, UBA52, UBB, UBC, UBD, UBE2D1, UBE2I, UBE4B, UBQLN1, UBQLN2, UBQLN4, UBR1, UHRF2, UNC119, UNC93B1, USP4, USP53, VAV1, VCAM1, VCP, VDAC3, VDR, VHL, VIM, VIP, VKORC1, VLDLR, WAS, WDR12, WNK4, XRCC6, YIPF5, YTHDC1, YWHAB, YWHAE, YWHAH, YWHAQ, ZAP70, ZBTB16, ZBTB17, ZBTB48, ZFYVE9, ZNF135, ZNF579

Column: mmc16.xls-gene_expression_ints_first_orde-ProteinB
Caption: Supplementary table 8
Genes (893): A1BG, A2M, ABCA1, ABCC1, ABI1, ABL1, ACACA, ACSL3, ACTA1, ACTB, ACTG1, ACTN1, ACTN4, ACTR2, ACVR1, ADAM15, ADAM22, ADAMTS1, ADAMTS4, ADCYAP1, ADRA1A, AGK, AGTPBP1, AHCY, AHSA1, AICDA, AIF1, AKAP7, AKT1, AKT2, ALAS1, ANKRD1, ANXA11, ANXA3, APCS, APLP1, APOA1, APOBEC1, APP, AR, ARG1, ARHGAP15, ARHGDIA, ARHGDIB, ARID5A, ARIH2, ARRB1, ASCC2, ASGR1, ATF1, ATF2, ATF3, ATF4, ATF7, ATN1, ATP1B1, ATP5F1C, ATP6V1B1, ATP6V1D, ATP9B, ATXN1, ATXN3, BAD, BAG6, BANK1, BATF, BATF3, BAX, BCAP31, BCAR1, BCCIP, BCL2A1, BCL3, BCL6, BCR, BECN1, BID, BLM, BLNK, BMF, BRCA1, BTK, BTRC, C1QA, C1QC, C1R, C3, CA2, CACNA1A, CACNA2D1, CACNG2, CACYBP, CALM2, CAMP, CANX, CAP2, CASP1, CASP10, CASP3, CASP7, CASP8, CASP9, CAV1, CBL, CCDC47, CCL13, CCL15, CCL17, CCNB1, CCND1, CCND3, CCR3, CD14, CD1D, CD2, CD247, CD28, CD2AP, CD36, CD37, CD4, CD44, CD53, CD63, CD68, CD72, CD74, CD79A, CD79B, CD82, CD86, CD9, CD93, CDAN1, CDC27, CDC37, CDC42, CDC42SE2, CDH2, CDK1, CDK11B, CDK2, CDK4, CDKN1A, CDKN1B, CEBPA, CEBPB, CEBPD, CEBPE, CEBPG, CELA1, CENPB, CEP126, CFH, CFI, CFL1, CHD3, CHGB, CHST15, CIDEA, CIITA, CIT, CKLF, CLDN1, CLDN4, CLEC3B, CLEC4A, CLEC7A, CLPTM1L, CMTM2, CMTM3, COPA, COPB1, COPB2, COPS2, COPS3, COPS4, COPS5, COPS6, CORO1A, CPNE9, CR1, CRABP2, CREB1, CREB3, CREB5, CREBBP, CRELD2, CREM, CRISP3, CRK, CRKL, CRP, CSF1R, CSF2, CSF2RB, CSF3R, CSK, CSNK2A1, CSNK2A2, CSNK2B, CSRP3, CST5, CTLA4, CTNNB1, CTRB1, CTSB, CTSG, CTSL, CTSS, CUL1, CUL3, CUL4A, CXCL13, CXCL16, CXCL8, CXCL9, CXCR3, CXCR4, CYBB, DAB1, DAPP1, DCTN1, DDAH2, DDB1, DDIT3, DDIT4, DDOST, DERL1, DERL2, DFFA, DHFR, DLG2, DLG3, DLG4, DOCK8, DOK1, DOK2, DPP4, DUOX2, DYNC1H1, DYNLL1, DYSF, ECEL1, ECHS1, EDEM1, EDF1, EEF1A1, EEF1D, EEF1G, EGFR, EGR1, EIF3A, EIF3G, EIF3I, EIF5A, EIF6, ELANE, ELAVL1, ELF1, ELK1, ELK3, ENO1, EP300, EPHA2, EPOR, ERBB2, ERBB3, ERG, ERG28, ERMP1, ESM1, ESR1, ETS1, ETS2, ETV6, EVI2A, EVL, EWSR1, EZR, F10, F5, FAP, FAS, FASLG, FBN1, FBN3, FBXO6, FCAR, FCER1G, FCGR1A, FCGR2A, FCGR2B, FCGR3A, FES, FGD2, FGF2, FGFR1, FHL1, FHL2, FLI1, FLNC, FLOT1, FLRT3, FLT3, FMNL1, FN1, FNTA, FOS, FOSL2, FURIN, FXYD5, FYN, GAB1, GAB2, GABRA5, GADD45A, GADD45B, GADD45G, GADD45GIP1, GAP43, GAPDH, GATA1, GATA4, GCH1, GDF9, GFRA1, GGA3, GHR, GIT2, GJA1, GLRX3, GMNN, GNB1, GNB2, GNGT2, GNL2, GOPC, GP6, GPS1, GRAP2, GRB2, GREM1, GRIA3, GRN, GRXCR1, GSK3B, GSN, GTF2E2, GTF2F1, GTF2F2, GZMB, GZMM, H2BC13, H4C15, HAGH, HAMP, HCK, HCLS1, HDAC1, HDAC3, HDAC4, HDAC5, HDAC6, HDAC7, HDAC9, HERC1, HERC6, HGF, HIPK3, HIVEP1, HK2, HLA-DMA, HLA-DMB, HLA-DQA1, HLA-DQB1, HLA-DRA, HLA-DRB1, HLA-DRB5, HM13, HMGB1, HNF1A, HNRNPD, HNRNPK, HOXA10, HOXA9, HOXC8, HP, HPD, HRG, HSP90AA1, HSP90AB1, HSP90B1, HSPA1A, HSPA4, HSPA8, HSPB1, HSPD1, ICAM1, ICAM3, ICAM5, IFNAR1, IFNG, IFNGR2, IFRD1, IGF2R, IGSF21, IKBKB, IKBKE, IKBKG, IL1B, IL1R2, IL2, IL2RB, IL4R, IL6ST, IL7R, ILDR2, IMMT, INHBB, INMT, INPP5D, INPPL1, INSR, IPO5, IQCB1, IQGAP1, IRAK1, IRF1, IRF2, IRF3, IRF8, IRS1, ISG15, ITCH, ITGA4, ITGAL, ITGAM, ITGAX, ITGB1, ITGB2, ITPR1, JAK1, JAK2, JAK3, JUN, JUNB, JUND, KCNS3, KDM5B, KHDRBS1, KIF22, KIT, KLK3, KNG1, KPNA2, KPNA6, KPNB1, KRT18, KY, LAMP1, LAP3, LAPTM5, LAT, LCK, LCP1, LCP2, LMNA, LMNB1, LNX1, LRIF1, LRP1, LRRC59, LSM1, LTBP1, LY86, LY96, LYN, MACF1, MAF, MAFB, MAOA, MAP2K4, MAP3K1, MAP3K3, MAP3K4, MAP4K1, MAPK1, MAPK10, MAPK14, MAPK3, MAPK7, MAPK8, MAPK8IP3, MAPK9, MASP1, MAVS, MAZ, MBOAT7, MCL1, MDFI, MDK, MDM2, MDM4, MED31, MEF2C, MEOX2, MEP1A, MET, MIDN, MLH1, MME, MMP1, MMP13, MMP14, MMP16, MMP2, MMP3, MMP9, MPDZ, MS4A1, MS4A2, MUC1, MUSTN1, MX1, MYBPC1, MYC, MYD88, MYO1F, MYO5A, MYOC, MYOD1, MYOG, NABP1, NACA, NCF2, NCF4, NCK1, NCKAP1L, NCOA1, NCOA2, NCOA3, NCOA6, NCOR2, NEDD4, NEDD4L, NEFM, NELFB, NFATC2, NFE2L2, NFIL3, NFKB1, NFKB2, NFYA, NOS1, NOS2, NOTCH1, NPC1, NPM1, NPY, NR1H2, NR3C1, NRBP1, NSA2, NSF, NSG1, NTRK1, NTRK3, NTS, NUBP1, NUCB2, NUCLEOLIN, ONECUT1, OPTN, OTUB1, OTULINL, P2RY6, PAG1, PAK1, PAK2, PAN2, PARP1, PATJ, PCBP1, PCLAF, PCNA, PDCL3, PDE6B, PDGFRB, PDHB, PDLIM1, PDPK1, PECAM1, PIAS1, PIAS2, PIK3CG, PIK3R1, PIK3R2, PILRB, PIM1, PKM, PLAC8, PLAT, PLAU, PLAUR, PLCG1, PLCG2, PLD4, PLEK, PLEKHO1, PLG, PML, PMPCB, POT1, PPA1, PPARA, PPID, PPP1CA, PPP1CC, PPP3CA, PRAM1, PRKACA, PRKAR1A, PRKAR2A, PRKCA, PRKCB, PRKCD, PRKCE, PRKCG, PRKCI, PRKCQ, PRKCSH, PRKDC, PRKN, PRNP, PRPF8, PRTN3, PSAT1, PSMA3, PSMC4, PSMC5, PSMD13, PSME3, PTGER4, PTGES3, PTK2, PTK2B, PTN, PTPN11, PTPN18, PTPN5, PTPN6, PTPRC, PTPRH, PTPRK, PTPRO, PTX3, PXN, PYCARD, PYGL, RAB32, RABAC1, RABEP1, RAC1, RAC2, RACK1, RAD21, RAI1, RAN, RANBP1, RANBP9, RAP2A, RAPGEF1, RARA, RASA1, RASA3, RASD1, RB1, RBM48, RELA, REPS1, RET, RGS2, RHOC, RHOQ, RIDA, RIF1, RNF14, RPL10, RPS2, RPS6KA2, RRAD, RRP12, RTKN, RUNX1, RUNX2, RXRA, SASH3, SDC1, SDC2, SEL1L, SEMA6A, SERPINA1, SERPINA3, SERPINA5, SERPINB2, SERPINB6, SERPINE1, SET, SF3A3, SGCD, SGTA, SH3GL1, SH3GL2, SH3GLB1, SH3KBP1, SHC1, SIRT1, SIRT7, SKAP1, SKAP2, SKP1, SLA, SLC15A3, SLC25A6, SLC4A1, SLC4A8, SLC7A6OS, SLC7A7, SLC9A1, SLITRK3, SLPI, SMAD2, SMAD3, SMAD4, SMAD9, SMAGP, SMARCA4, SMARCD1, SMURF1, SMURF2, SNCA, SOCS1, SOCS3, SOD2, SOS1, SP1, SPI1, SPINT1, SPP1, SPTBN1, SQSTM1, SRA1, SRC, SRF, SRP54, SRPK2, SSR1, STAT1, STAT3, STAT6, STING1, STK24, STMN4, STT3A, STT3B, STX12, STX4, STXBP2, SUMO1, SUMO2, SUMO3, SUMO4, SURF4, SVIL, SYK, SYNCRIP, SYNE4, SYT4, TAB1, TACSTD2, TAF1, TAFA4, TAGLN, TBP, TCF3, TCF4, TCF7L2, TCL1A, TDG, TEAD1, TEC, TEK, TENT5A, TERF1, TGFBR1, TGM1, TGM2, THBD, THBS1, TIMP1, TJP1, TLE1, TLN2, TLR1, TLR10, TLR2, TLR7, TLR9, TMEM140, TMEM176A, TNFRSF1A, TNIK, TNK2, TNNC1, TOP1, TOP2A, TP53, TPM2, TRAF2, TRAF6, TRAT1, TRIM28, TRIM63, TRIP10, TRIP13, TRIP6, TRMT2A, TRPC1, TRPC3, TRPC4, TRPC5, TRPC6, TRPC7, TRPV4, TSC22D3, TSG101, TSLP, TSPO, TUBA1A, TUBB, TUBB2A, TUBB2B, TUBB6, TXN, TXNDC11, TYK2, TYROBP, U2AF2, UBA1, UBA52, UBB, UBC, UBD, UBE2D1, UBE2I, UBE4B, UBQLN1, UBQLN2, UBQLN4, UBR1, UHRF2, UNC119, UNC93B1, USP4, USP53, VAV1, VCAM1, VCP, VDAC3, VDR, VHL, VIM, VIP, VKORC1, VLDLR, WAS, WDR12, WNK4, XRCC6, YIPF5, YTHDC1, YWHAB, YWHAE, YWHAH, YWHAQ, ZAP70, ZBTB16, ZBTB17, ZBTB48, ZFYVE9, ZNF135, ZNF579

Column: mmc13.xls-TNT_DRG_and_SC_genes-RNASET2
Caption: Supplementary table 5
Genes (233): ABCA1, ADAMTS1, ADCYAP1, ADGRE1, AIF1, AKAP7, ANKRD1, ANXA3, APOBEC1, ARG1, ARHGAP15, ARID5A, ATF3, ATP9B, BCL2A1, C1QA, C1QB, C1QC, C3, C3orf18, C6orf141, CA2, CACNA2D1, CACNG2, CASP3, CBLN2, CCL15, CCL17, CCL2, CCR2, CD300A, CD37, CD53, CD68, CD74, CD86, CDC42SE2, CDHR5, CDKN1A, CFH, CHST2, CIDEA, CKLF, CLDN1, CLDN4, CLEC10A, CLEC4A, CLEC7A, CMTM2, CMTM3, CORO1A, CPNE9, CRABP2, CRISP3, CRTAC1, CRYBA2, CSF1R, CSF3R, CSRP3, CTSS, CXCL13, CXCL16, CXCL9, CYBB, DAPP1, DDIT4, DEFA6, DHFR, DOCK8, DUOX2, ECEL1, EDEM1, EEIG2, ELK3, EPSTI1, ERMP1, EVI2A, F10, FCER1G, FCGR1A, FCGR2B, FCGR3A, FCRL4, FES, FGD2, FLI1, FLNC, FLRT3, FOS, FXYD5, GABRA5, GADD45A, GADD45G, GAL, GAP43, GCH1, GFRA1, GLIPR1, GNGT2, GPR34, GPR84, GPR88, GREM1, GRN, GRXCR1, GZMB, HAMP, HAPLN4, HCK, HERC6, HK2, HLA-DMA, HLA-DMB, HLA-DQA1, HLA-DRA, HLA-DRB5, HPD, HS3ST2, IBSP, IFNGR2, IL1R2, ILDR2, INHBB, INMT, IRF8, ITGAL, ITGB2, JUN, KCNS1, KCNS3, KIF22, LAP3, LAPTM5, LCE1F, LCP1, LCP2, LTBP1, LY86, LYN, MAN1A1, MAOA, MEF2C, MEOX2, MMD, MMP16, MS4A6A, MS4A7, MUSTN1, MX1, MYO1F, NABP1, NCKAP1L, NEB, NFIL3, NPY, NSG1, NTS, ONECUT1, OTULINL, P2RY6, PDCL3, PDE6B, PDLIM1, PIP5K1B, PLAC8, PLAU, PLD4, PLEK, PTGER4, PTPN18, PTPN5, PTPN6, PTPRC, PTPRH, PTPRO, PVR, PYCARD, RAB32, RAC2, RASD1, REG3G, RGS2, RHOC, RHOQ, RRAD, SASH3, SBNO2, SDC1, SEMA3C, SEMA6A, SERPINA1, SERPINA3, SERPINB2, SLA, SLC15A3, SLC7A6OS, SLC7A7, SLITRK3, SMAGP, SOX11, SPINT1, STING1, STMN4, SYT4, TACSTD2, TAFA4, TAGLN, TENT5A, TGM1, THBD, THRSP, TIFAB, TIMP1, TIPE2, TLR1, TLR2, TLR7, TMEM140, TMEM176A, TMEM176B, TNIK, TNNC1, TRPC6, TSLP, TSPO, TUBB6, TYROBP, UCN, UNC93B1, VGF, VIP, VLDLR, ZNF367

Column: mmc17.xls-Sheet1-ProteinA
Caption: Supplementary table 9
Genes (177): ABCB1, ACP3, ADCY5, ADCYAP1, ADORA1, ADORA2A, ADRA2A, ADRA2C, ADRB2, ANXA1, AQP1, ARRB2, ASIC1, AVPR1A, BBS1, BBS4, BDKRB2, CACNA1B, CACNG2, CAMK2A, CCL5, CCR5, CCR7, CD14, CD38, CD40, CDK5, CDK5R1, CHRNA4, CHRNB4, CRIP2, CSF2RB, CSK, CTSB, CXCR3, DAB1, DLG2, DLG4, DPP4, DRD1, DRD2, EDN1, EDNRA, EDNRB, EFNB2, EGR1, ESR1, ESR2, FAAH, FSTL1, FYN, GABBR1, GABRG2, GABRR1, GAL, GALR1, GFAP, GNAO1, GNAQ, GRIA1, GRIA2, GRIK1, GRIN1, GRIN2A, GRIN2B, GRIN2D, GRIN3A, GRK2, GRK3, GRK5, GRK6, GRM2, GRN, GUCY1B1, HCN1, HDAC4, HLA-DQB1, HTR1A, HTR2A, IAPP, IDO1, IFNG, IKBKE, IL18, IL1R1, IL6, IL6ST, ITPR1, KCND2, KCNIP3, KCNJ3, KCNJ5, KCNJ9, KCNK2, KCNK3, KIT, L1CAM, LAMA4, LEP, LGALS1, LRP1, LYN, MAP2K1, MAP2K3, MAPK1, MAPK3, MAPK8, MME, MMP9, MYD88, NCAM1, NDN, NFE2L2, NFKB1, NGF, NMUR2, NOS1, NOS2, NOS3, NOX4, NPEPPS, NPPC, NPY, NTF4, NTRK1, NTS, OPRD1, OPRM1, P2RX2, PCSK6, PER1, PICK1, PIK3CG, PLCB1, PLCB4, PNOC, POMC, PPP1R9B, PRKCA, PRKCB, PRKCD, PRKCE, PRKCG, PRKG1, PRLHR, PRNP, PTAFR, PTGDS, PTGER1, PTGER2, PTGFR, PTH2R, PTPN6, PTPRZ1, RAMP1, RGS4, RUNX1, S100B, SHC1, SLC6A1, SLC6A2, SLC6A4, SOD2, SRR, STK39, STX1A, TAC1, TACR1, TAMALIN, TLR2, TLR4, TNF, TNFRSF1A, TRPV4, UCHL1, VIP, YY1

Column: mmc17.xls-Sheet1-ProteinB
Caption: Supplementary table 9
Genes (202): ADM, ADORA2A, ADORA3, ADRA1D, ADRA2A, ADRB2, AGER, APOE, ARRB2, ASIC3, BACE1, BBS1, BDKRB1, BDKRB2, BDNF, CACNA1A, CACNA1B, CACNA1H, CACNB3, CACNG2, CALCA, CAMK2A, CASP1, CCKBR, CCL21, CCL5, CCR5, CD14, CD4, CDK5, CDK5R1, CHRM2, CHRNA5, CHRNA7, CHRNB2, CHRNB4, CNR1, CSF2, CSF2RB, DAB1, DICER1, DISC1, DLG2, DLG4, DPP4, DRD1, DRD2, EDN1, EDNRB, EFNB1, EFNB2, EGR1, ESR1, ESR2, F2R, F2RL1, FMR1, FYN, GABBR1, GABBR2, GABRB3, GABRR1, GAD2, GAL, GALR2, GFAP, GJA1, GNAO1, GNAQ, GNAZ, GRIA1, GRIA2, GRIK1, GRIN1, GRIN2A, GRIN2B, GRIN2D, GRIN3A, GRK2, GRK5, GRK6, GRM5, GRN, HCN2, HMOX2, HRH1, HRH3, HTR1B, HTR2A, IDO1, IFNG, IFNGR1, IKBKE, IL1RAP, IL33R, IL4, IL6, ITPR1, KCNA1, KCND2, KCNJ3, KCNJ6, KCNJ9, KCNK3, KIF1A, KIT, L1CAM, LEPR, LPAR3, LRP1, LYN, MAP2K1, MAP3K8, MAPK1, MAPK10, MAPK3, MAPK8, MAPK9, MC1R, MIF, MME, MYD88, NCAM1, NEDD4L, NF1, NFE2L2, NFKB1, NGFR, NLGN2, NMU, NOS1, NOS3, NPEPPS, NPY, NPY1R, NR2C2, NR2F6, NT5E, NTRK1, NTSR1, NTSR2, OPRK1, OPRL1, OPRM1, OSM, OXT, P2RX3, P2RY1, PAK5, PER2, PICK1, PIK3CG, PLCB1, PLCB3, POR, PPP1R9B, PRKCA, PRKCB, PRKCD, PRKCE, PRKCG, PRKG1, PRNP, PRX, PTAFR, PTGDS, PTGER3, PTGES, PTGFR, PTGIR, PTH2, PTN, PTPN6, PTPRZ1, RAMP1, RELN, RET, RGS4, RGS9, RPS6KA3, S100A10, S100B, S1PR3, SHC1, SLC12A2, SLC12A6, SLC6A2, SLC6A4, STARD13, STX1A, TAC1, TAMALIN, TH, TLR3, TLR4, TNFRSF1A, TNFRSF1B, TRPV1, TRPV4, UCHL1, VIP, YY1

Column: mmc26.xls-Inflammatory_pain-nameA
Caption: Supplementary table 18
Genes (90): ADCYAP1, ADORA1, AGT, AQP1, BDKRB1, BDKRB2, BDNF, BMAL1, CALCA, CAMK2A, CAP1, CASP1, CBS, CCL2, CCR5, CNR1, CREB1, CRH, CSNK2A2, CX3CL1, CXCL8, CXCR3, CYSLTR2, DLG1, DLG4, EDN1, EFNB2, EGR1, EPHB1, F11R, F2RL1, GLS, GPR65, GRIA2, GRIN1, GRK2, HGF, IL10, IL18, IL1B, IL4, IL6, IL6R, LEP, LPL, MAPK1, MAPK14, NFE2L2, NFKB1, NGF, NGFR, NOS1, NOS2, NOX1, NPB, NPFF, NPW, NSA2, NT5E, NTRK1, NTSR1, OPRM1, P2RX3, P2RX7, PDYN, PDZD2, PICK1, PIK3CB, PKLR, PNOC, PRF1, PRKACA, PRKCA, PRKCG, PROK1, PROK2, PROKR1, PTGER1, PTGER2, PTGIR, PTGS2, RUNX1, S100A10, SP1, SRC, TACR3, TNF, TRAF3IP2, TRPV1, VAMP1

Column: mmc26.xls-Inflammatory_pain-nameB
Caption: Supplementary table 18
Genes (92): ADORA1, AKT1, ARC, ASIC3, BDKRB1, BDNF, CALCA, CCL3L3, CCL5, CCR2, CX3CR1, CXCL10, CXCL8, CXCR1, CXCR2, CXCR4, EFNB1, EFNB2, EPHB1, F2RL1, FOS, FOSL1, GFAP, GRIA1, GRIA2, GRIN2A, GRIN2B, HMOX1, IFNG, IL10, IL1A, IL1B, IL4, IL6, IL6R, IL6ST, KCND2, KNG1, LPL, MAPK1, MAPK14, MAPK3, NGF, NOS1, NOS2, NOS3, NPAS2, NPBWR1, NPR1, NSF, NTRK1, OPRK1, OPRL1, OPRM1, P2RX3, PDYN, PENK, PICK1, PIK3CB, PIK3CD, PLA2G4A, PLPP1, POMC, PRKACA, PRKCE, PROK2, PROKR1, PSD, PTGER2, PTGS2, RAPGEF3, RELA, RET, SCN10A, SCN2A, SCN9A, SP1, SP3, SRC, SRP72, STAT1, STAT3, SYT9, TAC3, TJP1, TNFRSF1B, TP53INP2, TRPA1, TRPV1, TRPV3, TRPV4, VEGFA
